Paper: PMC6471769
Gene lists read by software from the paper's tables and supplementary files (Rummagene). Names were converted to human gene symbols, whatever the organism studied; row order is not kept.

Column: ijms-20-01485.nxml--Surface_Marker
Caption: primers were synthesized by Invitrogen, Shanghai, China. The qRT-PCR primer sequences are described in **Table 3**  Primer sequences used for qRT-PCRAPOECOX1HSP90B1HSP90AIGFBP4PGS1PDGFRATHBS1
Genes (14): NGFR, ANPEP, MCAM, CD34, CD44, PTPRC, NT5E, ICAM1, CD86, THY1, CD33, CD14, ITGA1, CD19

Column: ijms-20-01485.nxml--Gene_Symbol
Caption: primers were synthesized by Invitrogen, Shanghai, China. The qRT-PCR primer sequences are described in **Table 3**  Primer sequences used for qRT-PCRAPOECOX1HSP90B1HSP90AIGFBP4PGS1PDGFRATHBS1
Genes (8): MT-CO1, HSP90AA1, APOE, THBS1, IGFBP4, PDGFRA, HSP90B1, PGS1

Column: ijms-20-01485.nxml--Symbol
Caption: primers were synthesized by Invitrogen, Shanghai, China. The qRT-PCR primer sequences are described in **Table 3**  Primer sequences used for qRT-PCRAPOECOX1HSP90B1HSP90AIGFBP4PGS1PDGFRATHBS1
Genes (16): TGFBI, APOE, RASL11A, ACTG2, TFPI2, THBS1, DPT, FSIP1, S100A16, PHLDA1, PRRX1, CDKN1A, FBN1, RPL17, IGFBP3, DIO3
